Paper: PMC2928811
Gene lists read by software from the paper's tables and supplementary files (Rummagene). Names were converted to human gene symbols, whatever the organism studied; row order is not kept.

Column: pgen.1001079.s003.xls-TableS1-Unnamed_1
Caption: located within coding sequences or adjacent splice sites of the affected calf (Table 1, **Table S1**)  Details on the 79 coding polymorphisms.(0.04 MB XLS)  Click here for additional data file
Genes (29): OR6C65 NEUROD4 TSFM TSPAN31 MMP19 AVIL SUOX BAZ2A DGKA OR9K2 OR6C2 LRIG3 LRP1 TIMELESS NEMP1 ANKRD52 OR10P1 TMT1B OR6C70 CYP27B1 R3HDM2 CTDSP2 MYO1A ZBTB39 OR6C68 STAT6 OR6C74 INHBC HSD17B6
